Gene lists read by software from the paper's tables and supplementary files (Rummagene). Names were converted to human gene symbols, whatever the organism studied; row order is not kept.

Genes (7): MEIS2, NR2F2, RUNX2, SOX17, SOX2, TCF7, TFCP2
Column: fgene-15-1471185.nxml-TABLE_5-Marker_ID

Paper: PMC11410682
